Paper: PMC10035830
Source: Rummagene, which extracts columns of genes from supplementary tables. Genes are given as human symbols even where the study used another organism, and not in the table's order.

Column: pone.0283617.s006.xlsx-GEO_diff-Supplementary_Table_3_Differently_expressed_genes_in_GSE66724
Caption: **S3 Table**  195 upregulated and 133 downregulated genes in GSE66724.(XLSX)  Click here for additional data file
Genes (260): ABAT, ABCA5, ABCB10, ABCD3, ABTB3, ACP3, ADAMTSL4, ADGRG2, ADRA2B, AGXT2, AHCTF1, AIF1, ALKBH6, AMFR, AMPD3, ANGPT1, ANKRD28, ANKRD6, AOC3, APOBEC3B, APOL6, APPL2, ARHGEF25, ARL6IP1, ARSG, ASPH, ATG16L2, ATL1, AUH, BCLAF3, BEX1, BEX4, BNIP3, CADPS2, CAPG, CAPN7, CBLN3, CBX1, CCDC71, CCP110, CEP192, CEP83, CEP85L, CEP95, CHAC1, CIPC, CLK4, COMMD2, COX11, CPNE1, CREBZF, CSTF1, CSTF2T, CTDSPL2, CTSB, CTSL, CYP2J2, CYP4F22, DAO, DCK, DDX5, DEFB118, DMBT1, DORIP1, DPEP3, DZIP1L, ELANE, ELK1, EMC2, EMID1, EPHB1, EPHX1, ERI1, ERMN, ETFDH, ETNK1, F2RL1, FAM174A, FAM178B, FAM217B, FAM76B, FBP1, FBXL13, FBXL4, FBXO33, FCRL5, FIGNL1, FNBP1L, FNDC4, FPGS, FRAT1, GABBR1, GABPA, GALNT7, GBX1, GDPD2, GET1, GJB1, GPD2, GPR27, GRAMD1C, GRB7, GRINA, GRWD1, H2AC8, H2BC12L, H2BC9, HBQ1, HCFC1R1, HEXIM2, HLA-DRB4, HLTF, HLX, HPGD, HSPA13, HTR3B, IFNB1, IFT88, IL17C, INTS2, IRS2, KATNAL1, KBTBD11, KCNS1, KIF11, KIT, LDHC, LIG4, LINGO3, LNP1, LOC389831, LOXL1, LPIN3, LRATD2, LRP11, LYPLAL1, MACIR, MACROD2, MAFB, MAFF, MAP4K3, MAPK15, MATR3, METTL21A, MFN1, MIDN, MOK, MSH2, MTERF2, MTFMT, MYL4, NAP1L5, NAPSA, NEK7, NHS, NLRP8, NOBOX, NPTN, NRROS, OGFRL1, OR1F1, ORC2, OTOS, P2RY10, PCMTD1, PCNX1, PDCD4, PGGHG, PGLYRP4, PGM2, PLBD2, PLVAP, PMM1, POLA1, POLR2D, POU5F1B, PPP1R13L, PPP1R14C, PPP1R17, PRKG2, PROZ, PTGR3, PTPN12, PURB, RAB28, RADX, RFLNB, RGS9BP, RLIM, ROGDI, RPGRIP1, RPS23, RWDD3, RXFP2, SAMTOR, SCGB2B2, SCGN, SCYL3, SDHAF2, SEC14L4, SEC22A, SEMA6C, SLBP, SLC12A7, SLC17A3, SLC22A31, SLC45A4, SLC71A1, SLCO4C1, SMIM3, SOHLH1, SPATA24, SPATA46, SPATC1L, SPIN4, SPOPL, SPP1, SRPK2, SSBP3, ST8SIA4, STIM2, SYNDIG1L, SYNGAP1, SYNGR3, TAC3, TCEAL4, TDG, TET1, THTPA, TMCC3, TRIM23, TRIM24, TRIM6, TRIM67, TRMT2B, TSHZ3, TST, TUBA4A, TUBE1, TUBGCP3, TVP23B, UBXN11, UHRF1, UMAD1, VIT, WARS1, WDR20, WLS, ZBTB26, ZBTB42, ZDHHC23, ZNF143, ZNF322, ZNF367, ZNF385A, ZNF488, ZNF595, ZNF700, ZNF805, ZYG11B

Column: pone.0283617.s005.xlsx-3h-id
Caption: **S2 Table**  583 co-expressed DEGs at the three time points in GSE58294.(XLSX)  Click here for additional data file
Genes (567): ABCA1, ABCB4, ABCG1, ABHD17A, ACKR4, ACOX2, ACP5, ACSL4, ACSM2A, ACTR3C, ADCY4, ADIRF, AKT1, ALKBH6, ALKBH7, ALPL, AMDHD1, AMFR, AMN1, AMOTL2, ANG, ANKRD18A, ANKRD22, ANKRD30B, ANKRD36B, ANKRD55, ANXA1, ANXA3, AP2S1, APBA2, AQP3, ARG1, ARK2C, ARL6IP4, ASCC2, ASPH, ATP5MJ, ATP7B, ATXN2L, AVEN, B3GALT2, BACH2, BAHD1, BAK1, BANK1, BCAT1, BCL10, BCL2A1, BCL2L1, BCL7A, BCL9L, BEND2, BEX2, BLNK, BLVRB, BMX, BSG, BTNL3, C11orf58, C12orf75, C1QB, C1QC, C1orf226, C2orf15, C2orf76, C2orf80, C8orf88, C9orf72, CABP5, CADM1, CALHM2, CAMK1, CARD11, CARD16, CASP5, CASQ1, CAVIN2, CBR3, CBY3, CCDC142, CCDC144A, CCDC17, CCDC62, CCL8, CCN2, CCR6, CCR7, CD163, CD19, CD22, CD27, CD28, CD300A, CD72, CD79A, CD82, CDC37, CDC45, CDCA5, CDKN3, CERS4, CFD, CHAF1A, CHMP7, CHPF2, CIDEB, CILP, CITED4, CKLF, CLDN8, CLEC12B, CLEC1A, CLEC4D, CLEC4E, CLEC5A, CLIC2, CLIC3, CMTM5, CNTNAP2, CNTNAP3, COL5A3, COMMD6, CORIN, CORO2B, COX16, COX6C, CPD, CPQ, CR1, CST8, CSTA, CTNNB1, CTSK, CWF19L1, CXCR5, CYTH1, DCXR, DDIT4L, DEFB108B, DGKK, DHRS3, DHX32, DHX38, DIP2C, DLGAP5, DNAI7, DOHH, DPF2, DPM2, DPM3, DRAP1, DRC1, DSC2, DSEL, DTX1, DYNC1I2, DYNLT2B, EBF1, ECHDC3, EDEM1, EEIG1, EEIG2, EFCAB12, EGR1, EIF3G, ELAC2, ELMO1, ELOVL4, EPHX2, ERFE, ERI3, ERLIN1, ESF1, ESPN, F5, FAM111B, FAM133A, FAM174C, FAM20A, FAR2, FAT3, FBXO30, FCAR, FCGR1A, FCRL1, FCRL3, FCRL5, FCRLA, FDX2, FGD4, FGF13, FGF20, FGF9, FHL2, FKBP1B, FKBP9, FLII, FLNA, FLT3, FLT3LG, FOLR3, FOXO4, FPR3, FREM3, FRRS1, FUT8, FXYD1, G0S2, GABRB2, GADL1, GAGE1, GALNT14, GATA1, GCM1, GFI1B, GFPT2, GGH, GGTA1, GIPC1, GJB6, GK3, GLB1L2, GLDC, GLI4, GLIS2, GLOD5, GLYATL1, GNAZ, GNGT1, GOLGA6L2, GOLGA8A, GPR19, GPR84, GPRASP3, GRAPL, GRB10, GRB14, GRHL2, GRK6, GUK1, GYG1, GYPC, H1-10, H4C4, H4C8, HBQ1, HCN3, HECW2, HESX1, HGF, HINT2, HIP1R, HLA-DQA1, HMCES, HMMR, HNRNPL, HORMAD1, HPSE, HTRA1, ID3, IER5, IFI6, IL18RAP, IL1R1, IL23A, IL2RB, INSC, IRAK3, ITFG2, ITGA1, ITM2C, JUP, KCNE1, KCNE3, KCNE5, KCNH8, KCNJ15, KCNN4, KCNRG, KIAA1958, KIF11, KIF20A, KIF4A, KL, KLHL13, LANCL3, LCK, LCN10, LECT2, LHFPL2, LILRA5, LIN54, LIN7A, LIX1, LPAR4, LRFN5, LRG1, LRRN1, LUC7L, LY6G5C, LY96, LYL1, MAOA, MAP2K6, MAP3K15, MAP3K7CL, MAPK13, MATK, MAZ, MBOAT2, MCEMP1, MCTP1, MEST, MGST2, MLC1, MMP26, MMP9, MMRN1, MPPED2, MPZL2, MRNIP, MRPL17, MRPL28, MRPL41, MS4A1, MS4A4A, MSRB2, MSX1, MTX1, MXRA7, MYH9, NALF1, NCEH1, NDRG2, NDST3, NDUFB3, NEIL3, NELL2, NETO2, NFE2, NLRP12, NME8, NOG, NPRL3, NQO2, NSG2, NSUN7, NT5DC4, NUP210, OLAH, OR2B6, ORMDL3, OSBP2, OSBPL6, OSGEP, OVOL2, P2RX5, PAQR6, PBK, PDZK1IP1, PF4, PGLYRP1, PGM5, PIGW, PIH1D1, PIK3C2B, PINX1, PIWIL1, PLA2G4A, PLCG1, PLD3, PLD4, PLS1, PMEPA1, PMF1, PNPLA1, POLD1, POLD4, POLR2E, POTEM, PPIL1, PRC1, PRL, PROM1, PRRC2B, PRRG4, PRSS33, PRSS35, PRTG, PSMB5, PSMC3, PSMD3, PTPRK, PTTG1, PYCARD, RAB36, RASA3, RBM38, RCAN2, RETREG3, RGL1, RLN2, RNASE2, RNASE4, RNF166, RNF25, RPH3A, RPL22L1, RPL26L1, RRS1, S100A12, S1PR3, SAMSN1, SAP30, SCN3A, SCN9A, SCRG1, SEMG1, SERPINB2, SERPINB8, SERTAD3, SF3A2, SFN, SGMS2, SH2B3, SH2D2A, SH3GL3, SHC4, SHKBP1, SHOC1, SHOX, SIGLEC16, SIPA1L2, SIRAL2, SIRPD, SLAMF8, SLC17A6, SLC22A1, SLC22A16, SLC22A4, SLC25A39, SLC26A6, SLC26A8, SLC35F1, SLC38A5, SLC49A4, SLC7A11, SLC7A9, SLIRP, SLPI, SMIM24, SNX29, SNX7, SOX8, SOX9, SPAG6, SPDYE2, SPIB, SPRY3, SRCIN1, SRGAP2C, SRPK1, SRRM5, ST6GALNAC3, STK32B, STMP1, STT3A, SUN2, SUSD1, SYCP1, TAS2R38, TCIRG1, TCL1A, TCN1, TCN2, TENM2, TFAP4, TFDP1, TGFBR3, THBS1, TIMM8A, TJP1, TLCD4, TLE5, TLR5, TMC6, TMEM138, TMEM250, TMEM272, TMEM38A, TMEM45B, TMT1B, TNFAIP2, TNFAIP6, TNFRSF25, TNIP3, TNNC2, TNNI3K, TOP6BL, TPD52, TPPP3, TPST1, TPX2, TRAPPC6A, TREML1, TRIM6, TRPV2, TSLIG3C, TSPAN13, TSPAN3, TST, TUBB1, TUBB6, TWIST1, TXN, TZMP1, UBAC2, UBE2S, UBE3D, UGT2B28, UQCRC1, UQCRQ, USP35, USP43, VANGL2, VMP1, VPS9D1, VSIG4, WDFY3, WDR46, WWC2, XAB2, XPR1, XRCC2, YOD1, ZAP70, ZBED8L, ZCCHC18, ZFP14, ZMAT4, ZNF114, ZNF146, ZNF23, ZNF239, ZNF257, ZNF30, ZNF404, ZNF415, ZNF438, ZNF439, ZNF467, ZNF470, ZNF492, ZNF521, ZNF536, ZNF566, ZNF593, ZNF594, ZNF595, ZNF608, ZNF619, ZNF649, ZNF703, ZNF705G, ZNF850, ZNF883, ZWINT

Column: pone.0283617.s005.xlsx-5h-id
Caption: **S2 Table**  583 co-expressed DEGs at the three time points in GSE58294.(XLSX)  Click here for additional data file
Genes (879): AASS, ABCA1, ABCB4, ABCC2, ABCD1, ABCG1, ABHD17A, ABHD17C, ABHD4, ABHD5, ABLIM1, ACKR4, ACOX2, ACP5, ACSL4, ACSM2A, ACTR3C, ACYP1, ADAM23, ADAMTS2, ADCY4, ADGRE3, ADGRG3, AGBL3, ALKBH2, ALKBH7, ALOX15, ALPL, AMDHD1, AMFR, AMIGO1, AMIGO2, AMN1, AMOTL2, AMPH, ANG, ANKRD22, ANKRD30B, ANKRD36B, ANKRD50, ANKZF1, ANXA1, ANXA3, AP2S1, APAF1, APBA2, APH1B, APOBEC3C, APRT, AQP3, AREL1, ARG1, ARHGAP24, ARHGAP26, ARID3A, ARID5A, ARK2C, ARL16, ARL6IP4, ARMC12, ASCC2, ASGR1, ASPH, ASPRV1, ATP11B, ATP13A1, ATP7B, ATP8B2, ATXN1, AVEN, B3GALT2, BACH2, BAK1, BANK1, BCAT1, BCL10, BCL2A1, BCL2L1, BCL7A, BCL9L, BEST1, BEX2, BICDL2, BLNK, BLTP3B, BLVRB, BMX, BRAF, BRCA1, BSG, BTBD19, BTNL3, BTNL8, C11orf58, C12orf42, C12orf57, C12orf75, C1QB, C1QC, C1orf226, C2orf76, C2orf80, C3orf62, C5orf34, C8orf88, C9orf72, CA4, CABP5, CADM1, CALHM2, CAMK1, CARD11, CARD16, CARD6, CARNS1, CASP5, CBR3, CC2D2B, CCDC107, CCDC126, CCDC142, CCDC17, CCL23, CCL8, CCN2, CCPG1, CCR3, CCR6, CCR7, CCR9, CCS, CD160, CD163, CD177, CD19, CD200, CD22, CD247, CD27, CD28, CD300A, CD40, CD40LG, CD59, CD72, CD74, CD79A, CDC37, CDCA5, CDK14, CDKN3, CEACAM6, CFAP36, CFAP58, CFAP92, CFD, CHAF1A, CHIC2, CHMP7, CHPF2, CILP, CISH, CITED4, CKAP4, CKB, CKLF, CLDN8, CLDN9, CLEC1A, CLEC4D, CLEC4E, CLEC5A, CLIC3, CLSTN1, CMTM5, CNIH4, CNTNAP2, CNTNAP3, COA4, COL5A3, COL9A2, CORO2B, COX16, CPAP, CPD, CPEB4, CPQ, CR1, CREB5, CRISP2, CST8, CTNNAL1, CTNNB1, CTSK, CWF19L1, CXorf58, CYP4F2, CYP4F3, CYSLTR2, CYSTM1, DAAM2, DCPS, DCXR, DDHD2, DDIT3, DDIT4L, DEPDC7, DHRS3, DHRS9, DHRSX, DHX32, DHX38, DIP2C, DNAAF11, DNAI7, DNAJC17, DNAJC3, DOCK3, DOHH, DOK2, DPF2, DPM2, DPP4, DPPA4, DPY19L3, DRAP1, DRC1, DSC2, DTHD1, DTX1, DVL1, DYNC2I2, EBF1, ECHDC3, ECRG4, EDEM1, EEIG1, EFCAB12, EIF3G, EIF4E3, ELAC2, ELMO1, ELOVL4, ENAM, ENGASE, EPHB4, EPHX2, ERFE, ERI3, ERP29, ESF1, ESPN, ESYT1, ETFBKMT, EVL, EXOC6, EXOC8, EYS, F12, F5, F8, FAM133A, FAM174C, FAM20A, FAM50A, FAR2, FAT3, FBN2, FBXO30, FCAR, FCER2, FCGR1A, FCHO2, FCRL1, FCRL3, FCRL5, FCRLA, FDX2, FFAR2, FGD4, FGF13, FGF20, FGF9, FHIT, FHOD3, FIS1, FKBP1B, FKBP2, FKBP9, FLNA, FLT3, FLT3LG, FNDC3B, FOLR3, FOSL2, FOXO4, FOXQ1, FPR2, FREM3, FRRS1, FXYD1, FXYD7, G0S2, GAB2, GABRB2, GADL1, GAGE1, GALNT14, GAR1, GATA1, GATD1, GCM1, GFI1, GFI1B, GGH, GGTA1, GIPC1, GJB6, GK, GK3, GLDC, GLIS2, GLOD5, GLYATL1, GNAZ, GNB4, GNGT1, GOLGA8A, GPR160, GPR17, GPR183, GPR19, GPR82, GPR84, GPRASP3, GRAMD1C, GRAPL, GRB10, GRB14, GRHL2, GRK6, GTF2I, GUK1, GYG1, GYPC, GZMK, H1-10, H1-3, H1-6, H2AC8, H3C11, H4C4, H4C5, H4C8, HAPLN3, HBQ1, HCN3, HECW2, HESX1, HGF, HHAT, HINT2, HIP1R, HIPK3, HLA-DQA1, HMCES, HNRNPL, HOOK1, HORMAD1, HOXA2, HOXC10, HPD, HPSE, HRH4, HSDL2, HSP90AB1, HTRA1, HYCC2, ICAM2, ID3, IDO1, IER5, IFI6, IL11RA, IL18R1, IL18RAP, IL1R1, IL1RAP, IL23A, IL26, IL2RB, IL7, IL7R, ILKAP, IMPDH1, INHBB, INSC, INTS6, IPMK, IPO11, IRAK3, ITCH, ITFG2, ITGA1, ITGB1BP2, ITM2C, ITPA, JUP, KANK3, KAZN, KBTBD7, KCNE1, KCNE3, KCNE5, KCNG2, KCNH7, KCNH8, KCNJ15, KCNN4, KCNRG, KIAA0825, KIAA1958, KIF1B, KIF27, KIF3C, KIF4A, KIT, KL, KLHL13, KREMEN1, LAMTOR2, LCK, LCN10, LDLRAP1, LECT2, LEF1, LETM2, LGALS12, LHFPL2, LILRA5, LILRA6, LIN54, LIN7A, LIX1, LMNB1, LMTK1, LOXHD1, LPAR4, LRFN5, LRG1, LRRC25, LRRC4, LRRN1, LSM2, LUC7L, LY6E, LY6G5C, LY6G6C, LY96, LYG2, LYVE1, MADCAM1, MAN1C1, MAOA, MAP2K6, MAP3K1, MAP3K15, MAP3K20, MAP3K7CL, MAPK13, MAPK14, MBOAT2, MCCC1, MCEMP1, MCM7, MCTP1, MCTP2, MED23, MEST, MICAL3, MINAR1, MLC1, MME, MMP26, MMP9, MMRN1, MOSPD2, MPPED2, MPZL2, MRNIP, MRPL12, MRPL17, MRPL41, MRPS9, MS4A1, MS4A4A, MSRA, MSRB2, MSX1, MTERF3, MTFMT, MTLN, MTX1, MUL1, MXD3, MXRA7, MYH3, NALF1, NAT9, NCEH1, NDRG2, NDST3, NDUFB3, NECAB2, NELL2, NFAT5, NFIL3, NHSL2, NIPSNAP1, NLRP12, NME8, NOC3L, NOG, NPL, NPRL3, NQO2, NR1D2, NR2E1, NR4A2, NRN1, NSG2, NSUN7, NT5DC4, NT5E, NUDT1, NUDT13, NUP210, NUP62CL, OLAH, OLIG2, OLR1, OPLAH, OR2B6, ORMDL3, OSBP2, OSBPL6, OSGEP, OSM, OVOL2, P2RX5, PAQR6, PASK, PCDH9, PCED1A, PCNX1, PDK3, PDZD8, PDZK1IP1, PELP1, PF4, PFKFB2, PGLYRP1, PGM5, PHTF1, PIERCE2, PIGW, PIH1D1, PIK3C2B, PIK3CG, PIK3R6, PINX1, PIWIL1, PLA2G4A, PLAC8L1, PLCG1, PLD3, PLD4, PLEKHA1, PLEKHG1, PLEKHO1, PLIN3, PLSCR1, PLXDC2, PMF1, PNPLA1, POLD1, POLD4, POLR2E, POTEM, PPCDC, PPFIA1, PPIL1, PRC1, PRDM5, PRL, PROM1, PRRC2B, PRRG4, PRSS33, PRSS35, PRTG, PSENEN, PSMB5, PSMC3, PSMD3, PSMG3, PTGS2, PTH2R, PTPN13, PTPRJ, PYCARD, QSOX1, RAB36, RAB43, RABGGTB, RASA3, RBM11, RBM3, RBM38, RBMXL1, RCC2, RELL1, REPS2, RETREG3, RICTOR, RILPL1, RNF166, RNF175, RNF25, ROPN1L, RPH3A, RPL22L1, RPS5, RRM2B, RRS1, RSPH14, RUBCNL, S100A12, S1PR3, SAMSN1, SAP30, SCMH1, SCN3A, SCN9A, SCRG1, SCRN1, SDHAF3, SEC31B, SEMA3C, SEMA4B, SEMG1, SERPINB2, SERPING1, SERTAD3, SF3A2, SFN, SH2B3, SH3GL3, SHC4, SHKBP1, SHMT2, SHOC1, SHOX, SIGLEC16, SIGLEC5, SIGLEC8, SIPA1L1, SIPA1L2, SIRAL2, SIRPD, SKAP1, SLC12A6, SLC16A10, SLC17A6, SLC18A2, SLC22A1, SLC22A14, SLC22A15, SLC22A4, SLC25A39, SLC25A40, SLC25A6, SLC26A8, SLC29A1, SLC2A3, SLC37A3, SLC38A5, SLC49A4, SLC51A, SLC7A11, SLC8A1, SLCO4C1, SLIRP, SMIM24, SNX11, SNX29, SNX9, SOCS2, SOFU1, SOX30, SOX8, SOX9, SPAG6, SPAG7, SPDYE2, SPIB, SPNS3, SPOCK1, SPON1, SPP1, SPRY3, SPTLC3, SRCIN1, SRPK1, SRRM5, SSB, ST6GALNAC2, ST6GALNAC3, STAP1, STK17B, STK32B, STMP1, STRBP, STS, STXBP5, SULT1B1, SUN2, SUN3, SUSD1, SYCP1, TAF1A, TAF3, TAF4B, TANC2, TAS2R10, TBC1D30, TBCC, TC2N, TCIRG1, TCL1A, TCL1B, TCN1, TCN2, TDRD9, TENM1, TENM2, TFAP4, TFDP1, TGFA, TGFBR3, THBS1, TIAM1, TIMM8A, TIMM9, TIPE1, TLCD4, TLE5, TLR5, TM6SF1, TM9SF2, TMC4, TMC6, TMED6, TMEM120A, TMEM132C, TMEM138, TMEM250, TMEM272, TMEM38A, TMEM45B, TMEM88, TMT1B, TMX4, TNFAIP2, TNFAIP6, TNFRSF14, TNFRSF25, TOM1, TOP6BL, TOPORS, TPD52, TPPP3, TPST1, TPX2, TRAF1, TRAPPC6A, TREML1, TREML4, TRIB2, TRIM9, TRPM6, TSEN34, TSHZ3, TSLIG3C, TSPAN13, TSPAN2, TSPAN3, TST, TUBGCP5, TWIST1, TXN, TXNDC8, TZMP1, UBAC2, UBASH3A, UBE2S, UBE3D, UGT2B28, UPK1A, UQCRC1, UQCRQ, USF1, USP43, VANGL2, VASP, VCPKMT, VMP1, VNN1, VPS8, VPS9D1, VSIG4, VSTM1, WDFY3, WDR46, WWC2, XAB2, XRCC2, YOD1, ZAP70, ZBED8L, ZC3H12D, ZC3H8, ZCCHC18, ZFP14, ZMAT4, ZNF114, ZNF132, ZNF146, ZNF200, ZNF23, ZNF230, ZNF239, ZNF256, ZNF257, ZNF281, ZNF30, ZNF320, ZNF404, ZNF415, ZNF419, ZNF438, ZNF439, ZNF442, ZNF462, ZNF467, ZNF485, ZNF521, ZNF536, ZNF563, ZNF566, ZNF571, ZNF586, ZNF593, ZNF594, ZNF595, ZNF600, ZNF608, ZNF610, ZNF649, ZNF675, ZNF682, ZNF711, ZNF776, ZNF793, ZNF83, ZNF850, ZNRF3, ZSCAN29, ZYG11B

Column: pone.0283617.s005.xlsx-24h-Supplementary_Table_2_Differently_expressed_genes_in_GSE58294
Caption: **S2 Table**  583 co-expressed DEGs at the three time points in GSE58294.(XLSX)  Click here for additional data file
Genes (841): AASS, ABCA1, ABCB4, ABCC2, ABHD17A, ABLIM1, ABTB3, ACKR4, ACOX2, ACP5, ACSM2A, ACTA2, ACTR3C, ADAM23, ADAM9, ADAMTS2, ADCY4, ADGRE2, ADGRG3, AGAP9, AIM2, AK5, AKR1C3, AKT1, ALKAL2, ALKBH2, ALKBH7, ALOX15, ALPK3, ALPL, AMDHD1, AMIGO1, AMN1, AMOTL2, AMPH, ANG, ANKRD22, ANKRD36B, ANKRD39, ANKRD50, ANKZF1, ANO5, ANXA1, ANXA3, AP2S1, APBA2, APOBEC3C, APRT, AQP3, ARG1, ARHGAP26, ARK2C, ARL6IP4, ARMC2, ASCC2, ASPH, ASPRV1, ATP5MJ, ATP8B2, ATXN2L, AVEN, BACH2, BAHD1, BAK1, BANK1, BAZ2B, BBS12, BCAT1, BCL10, BCL2A1, BCL2L1, BCL7A, BCL9L, BEST1, BEX2, BIRC2, BLNK, BLTP3B, BLVRB, BMX, BOK, BSG, BTBD19, BTNL3, BTNL8, C11orf58, C12orf42, C12orf75, C1QB, C1QC, C1orf226, C1orf54, C2orf15, C2orf76, C2orf80, C3orf62, C5, C5orf34, C8orf88, C9orf152, C9orf72, CABP5, CACNA1E, CALCRL, CALHM2, CAMK1, CAPN5, CARD11, CARD16, CARD6, CARM1, CARNS1, CASP1, CASP5, CBR3, CC2D2B, CCDC107, CCDC141, CCDC142, CCDC144A, CCDC17, CCDC62, CCL23, CCL8, CCM2L, CCN2, CCND3, CCR3, CCR6, CCR7, CD160, CD163, CD177, CD19, CD200, CD22, CD247, CD27, CD274, CD300A, CD36, CD59, CD72, CD74, CD79A, CD82, CDC37, CDCA5, CDK14, CDKN3, CEL, CENPM, CERS4, CFAP36, CFAP58, CFAP92, CFD, CHAF1A, CHMP7, CHPF2, CKB, CKLF, CLCF1, CLDN8, CLEC12B, CLEC1A, CLEC4D, CLEC4E, CLEC5A, CLIC2, CLIC3, CLSTN1, CMPK2, CMTM5, CNIH4, CNTNAP2, CNTNAP3, COL13A1, COL5A3, COL9A2, COMMD6, COP1, COPRS, COX16, COX6C, COX7B, CPD, CPEB4, CPQ, CR1, CREB5, CST8, CSTA, CTNNB1, CTSK, CUX2, CWF19L1, CXCL8, CXXC5, CYB5R3, CYP1B1, CYSTM1, DAAM2, DDHD2, DDIAS, DDIT4L, DGKK, DHRS13, DHRS3, DHX32, DHX38, DLGAP5, DNA2, DNAAF11, DNAI7, DNAJC17, DNAJC3, DNMT1, DOHH, DPF2, DPM2, DPM3, DRAM1, DRAP1, DRC1, DRC8, DSC2, DTX1, DUSP26, DYNC1I2, EBF1, ECHDC3, EDEM1, EDNRB, EEIG1, EEIG2, EFCAB12, EIF3G, EIF4E3, ELFN1, ELMO1, ELOF1, ELOVL4, EPHA4, EPHX2, ERI3, ESPN, ESYT1, ETFBKMT, EVL, EXOC6, F12, F5, FADS3, FAM110C, FAM133A, FAM174C, FAM20A, FAR2, FAT3, FBN2, FBXO30, FCAR, FCGR1A, FCHO2, FCRL1, FCRL3, FCRL5, FCRLA, FDX2, FFAR2, FGD4, FGF13, FGF20, FGF9, FGFBP3, FHDC1, FHOD3, FIS1, FKBP1B, FKBP2, FKBP9, FLII, FLNA, FLT3, FLT3LG, FLVCR2, FOLR1, FOLR3, FOXO4, FPR2, FREM3, FRRS1, FUCA2, FUT8, FXYD1, FXYD7, FZD5, GABRB2, GADL1, GAGE1, GALNT14, GAR1, GATA1, GATD1, GCAT, GCM1, GFI1, GFI1B, GFOD1, GGH, GGTA1, GIPC1, GK, GK3, GLIS2, GLOD5, GLYATL1, GNAZ, GNGT1, GOLGA6L2, GOLGA8A, GPR19, GPR84, GPRASP3, GRAPL, GRB10, GRB14, GRHL2, GRIP2, GUCD1, GUK1, GYG1, GYPC, GZMM, H1-10, H1-3, H4C4, H4C5, H4C8, HACD4, HAPLN3, HBQ1, HCN3, HECW2, HES1, HESX1, HGF, HHAT, HIP1R, HIPK3, HLA-DQA1, HMCES, HMMR, HNMT, HNRNPL, HNRNPLL, HORMAD1, HPCAL4, HPGDS, HPSE, HRH2, HTRA1, HYCC2, ICAM4, ID3, IDO1, IER5, IFI6, IFT56, IL11RA, IL12RB2, IL18RAP, IL1R1, IL23A, IL26, IL2RB, IL40, ILKAP, INHBB, INSC, INTS6, IRAK1BP1, IRAK3, ISG15, ISM1, ITFG2, ITM2C, ITPA, JAK2, JUP, KANK3, KATNBL1, KBTBD3, KCNE1, KCNE3, KCNE5, KCNG2, KCNH7, KCNH8, KCNJ15, KCNJ2, KCNN4, KCNRG, KEAP1, KIAA0825, KIAA1958, KIF1B, KIF27, KIF4A, KL, KLHL13, KLRF1, KREMEN1, LANCL3, LCK, LCN10, LDLRAD3, LECT2, LEF1, LEPR, LETM2, LGALS12, LHFPL2, LILRA5, LILRA6, LIM2, LIME1, LIN7A, LINGO2, LIX1, LMNB1, LONRF3, LPAR4, LRFN5, LRG1, LRRC25, LRRN1, LSM2, LSMEM1, LUC7L, LXN, LY6E, LY6G5C, LY96, LYL1, LYVE1, MAK, MAN1A1, MAN1C1, MAOA, MAP2K6, MAP3K15, MAP3K20, MAP3K7CL, MAPK13, MAPK14, MATK, MAZ, MBOAT2, MCCC1, MCEMP1, MCM7, MCMBP, MCTP1, MCTP2, MEPCE, MERTK, MFNG, MGST1, MISO1, MLC1, MMP26, MMP9, MMRN1, MPPED2, MPZL2, MRC1, MRNIP, MRPL12, MRPL17, MRPL28, MRPL3, MRPL41, MS4A1, MS4A4A, MSRB2, MSX1, MTR, MTX1, MYBPH, MYH3, MYH9, MYL5, NAIP, NALF1, NANOG, NAT1, NCEH1, NCR3, NDRG2, NDST3, NDUFB3, NELFB, NELL2, NFAT5, NFIL3, NME8, NOG, NOXRED1, NPIPB15, NPRL3, NQO2, NR1D2, NRCAM, NSG2, NSUN7, NT5DC4, NUDT1, NUP210, ODAD4, ODAPH, OLAH, OLIG2, OR2B6, ORMDL3, OSBP2, OSGEP, OVOL2, P2RX5, P2RY10, P2RY8, PAQR6, PBK, PDCD1LG2, PDZD11, PDZD4, PDZK1IP1, PELP1, PF4, PHTF1, PIERCE2, PIGW, PIH1D1, PIK3C2B, PIK3R6, PINX1, PIWIL1, PLA2G4A, PLB1, PLCG1, PLD3, PLD4, PLEKHA1, PLEKHO1, PLIN3, PLS1, PLSCR1, PLXDC2, PMF1, PNPLA1, POLD1, POLD4, POLR2E, POLR2K, POTEM, PPARG, PPIL1, PRB3, PRICKLE2, PRL, PRMT5, PROCR, PROM1, PRRC2B, PRRG1, PRRG4, PRSS21, PRSS33, PSMB5, PSMC3, PSMD3, PTGDS, PTGS2, PTPRJ, PYCARD, RAB32, RAB36, RAB37, RAD23A, RASA3, RBM3, RBM38, RBMXL1, RC3H1, RETREG3, RFTN2, RGL1, RHOF, RHOXF1, RICTOR, RILP, RINT1, RNASE1, RNASE2, RNASE4, RNF166, RNF217, RNF25, RP2, RPAP1, RPL22L1, RPL26L1, RPL34, RPS27L, RRM2B, RRS1, RSL24D1, RSPH14, S100A12, S1PR1, S1PR3, SCMH1, SCML1, SCN9A, SCO2, SCRG1, SCRN1, SEMA4B, SEMG1, SERPINB2, SERPINF1, SERTAD3, SFSWAP, SFXN2, SGMS2, SH2B3, SH2D1B, SH3GL3, SHC4, SHKBP1, SHMT2, SHOC1, SHOX, SIGLEC16, SIGLEC8, SIPA1L2, SIRAL2, SIRPD, SKAP1, SLC16A10, SLC16A14, SLC17A6, SLC1A3, SLC20A2, SLC22A1, SLC22A14, SLC22A15, SLC22A16, SLC22A4, SLC25A39, SLC25A42, SLC25A45, SLC25A6, SLC26A6, SLC26A8, SLC29A1, SLC37A3, SLC38A5, SLC38A6, SLC46A3, SLC49A4, SLC51A, SLC6A8, SLC7A11, SLC8A1, SLIRP, SLITRK4, SLPI, SMAD7, SMIM24, SNRPG, SNX29, SNX7, SOFU1, SORT1, SOX8, SOX9, SPAG6, SPDYE2, SPIB, SPNS3, SPOCK1, SPOCK2, SPTLC3, SRCIN1, SRPK1, ST6GALNAC3, ST6GALNAC4, STAC, STK32B, STMP1, STRBP, STS, STT3A, SULT1B1, SUN2, SUSD1, SYCP1, TAC3, TAF3, TAF4B, TAS2R45, TBC1D12, TBCC, TCF19, TCF7, TCIRG1, TCL1A, TCL1B, TCN2, TDRD9, TENM2, TFAP4, TGFA, TGFBR3, THBS1, TIMM8A, TIPE1, TLE5, TLR10, TLR5, TM9SF2, TMC6, TMC8, TMEM121B, TMEM138, TMEM144, TMEM163, TMEM250, TMEM252, TMEM260, TMEM272, TMEM45A, TMEM45B, TMEM88, TMOD2, TMT1B, TNFAIP2, TNFAIP6, TNFRSF14, TNFRSF25, TNIP3, TNNC2, TOPORS, TP53I3, TPD52, TPPP3, TPST1, TRAPPC6A, TREML1, TRIM27, TRIM6, TRIM9, TSHZ3, TSPAN13, TSPAN2, TSPAN3, TSPYL5, TST, TUBB6, TUBGCP5, TWIST1, TXK, TXN, TZMP1, UBAC2, UBE2J1, UBE2S, UBE3D, UGT2B28, UNC45B, UQCRC1, UQCRQ, USP18, USP35, USP43, VANGL2, VCAN, VMP1, VPS9D1, VSIG10L, VSIG4, VSTM1, WASF1, WDFY3, WDR46, WWC2, XAB2, XRCC2, ZAP70, ZBED11, ZC3H12D, ZC3H8, ZFP14, ZFP30, ZFP36L2, ZFR2, ZFYVE16, ZMAT4, ZNF146, ZNF200, ZNF23, ZNF230, ZNF239, ZNF256, ZNF257, ZNF281, ZNF30, ZNF404, ZNF438, ZNF439, ZNF467, ZNF469, ZNF521, ZNF536, ZNF563, ZNF566, ZNF586, ZNF593, ZNF595, ZNF600, ZNF608, ZNF610, ZNF630, ZNF649, ZNF711, ZNF776, ZNF83, ZNF850, ZNRF3

Column: pone.0283617.s005.xlsx-stroke-DEGs-583_common_elements_in_3h_5h_and_24h
Caption: **S2 Table**  583 co-expressed DEGs at the three time points in GSE58294.(XLSX)  Click here for additional data file
Genes (414): ABCA1, ABCB4, ABHD17A, ACKR4, ACOX2, ACP5, ACSM2A, ACTR3C, ADCY4, ALKBH7, ALPL, AMDHD1, AMN1, AMOTL2, ANG, ANKRD22, ANKRD36B, ANXA1, ANXA3, AP2S1, APBA2, AQP3, ARG1, ARK2C, ARL6IP4, ASCC2, ASPH, AVEN, BACH2, BAK1, BANK1, BCAT1, BCL10, BCL2A1, BCL2L1, BCL7A, BCL9L, BEX2, BLNK, BLVRB, BMX, BSG, BTNL3, C11orf58, C12orf75, C1QB, C1QC, C1orf226, C2orf76, C2orf80, C8orf88, C9orf72, CABP5, CALHM2, CAMK1, CARD11, CARD16, CASP5, CBR3, CCDC142, CCDC17, CCL8, CCN2, CCR6, CCR7, CD163, CD19, CD22, CD27, CD300A, CD72, CD79A, CDC37, CDCA5, CDKN3, CFD, CHAF1A, CHMP7, CHPF2, CKLF, CLDN8, CLEC1A, CLEC4D, CLEC4E, CLEC5A, CLIC3, CMTM5, CNTNAP2, CNTNAP3, COL5A3, COX16, CPD, CPQ, CR1, CST8, CTNNB1, CTSK, CWF19L1, DDIT4L, DHRS3, DHX32, DHX38, DNAI7, DOHH, DPF2, DPM2, DRAP1, DRC1, DSC2, DTX1, EBF1, ECHDC3, EDEM1, EEIG1, EFCAB12, EIF3G, ELMO1, ELOVL4, EPHX2, ERI3, ESPN, F5, FAM133A, FAM174C, FAM20A, FAR2, FAT3, FBXO30, FCAR, FCGR1A, FCRL1, FCRL3, FCRL5, FCRLA, FDX2, FGD4, FGF13, FGF20, FGF9, FKBP1B, FKBP9, FLNA, FLT3, FLT3LG, FOLR3, FOXO4, FREM3, FRRS1, FXYD1, GABRB2, GADL1, GAGE1, GALNT14, GATA1, GCM1, GFI1B, GGH, GGTA1, GIPC1, GK3, GLIS2, GLOD5, GLYATL1, GNAZ, GNGT1, GOLGA8A, GPR19, GPR84, GPRASP3, GRAPL, GRB10, GRB14, GRHL2, GUK1, GYG1, GYPC, H1-10, H4C4, H4C8, HBQ1, HCN3, HECW2, HESX1, HGF, HIP1R, HLA-DQA1, HMCES, HNRNPL, HORMAD1, HPSE, HTRA1, ID3, IER5, IFI6, IL18RAP, IL1R1, IL23A, IL2RB, INSC, IRAK3, ITFG2, ITM2C, JUP, KCNE1, KCNE3, KCNE5, KCNH8, KCNJ15, KCNN4, KCNRG, KIAA1958, KIF4A, KL, KLHL13, LCK, LCN10, LECT2, LHFPL2, LILRA5, LIN7A, LIX1, LPAR4, LRFN5, LRG1, LRRN1, LUC7L, LY6G5C, LY96, MAOA, MAP2K6, MAP3K15, MAP3K7CL, MAPK13, MBOAT2, MCEMP1, MCTP1, MLC1, MMP26, MMP9, MMRN1, MPPED2, MPZL2, MRNIP, MRPL17, MRPL41, MS4A1, MS4A4A, MSRB2, MSX1, MTX1, NALF1, NCEH1, NDRG2, NDST3, NDUFB3, NELL2, NME8, NOG, NPRL3, NQO2, NSG2, NSUN7, NT5DC4, NUP210, OLAH, OR2B6, ORMDL3, OSBP2, OSGEP, OVOL2, P2RX5, PAQR6, PDZK1IP1, PF4, PIGW, PIH1D1, PIK3C2B, PINX1, PIWIL1, PLA2G4A, PLCG1, PLD3, PLD4, PMF1, PNPLA1, POLD1, POLD4, POLR2E, POTEM, PPIL1, PRL, PROM1, PRRC2B, PRRG4, PRSS33, PSMB5, PSMC3, PSMD3, PYCARD, RAB36, RASA3, RBM38, RETREG3, RNF166, RNF25, RPL22L1, RRS1, S100A12, S1PR3, SCN9A, SCRG1, SEMG1, SERPINB2, SERTAD3, SH2B3, SH3GL3, SHC4, SHKBP1, SHOC1, SHOX, SIGLEC16, SIPA1L2, SIRAL2, SIRPD, SLC17A6, SLC22A1, SLC22A4, SLC25A39, SLC26A8, SLC38A5, SLC49A4, SLC7A11, SLIRP, SMIM24, SNX29, SOX8, SOX9, SPAG6, SPDYE2, SPIB, SRCIN1, SRPK1, ST6GALNAC3, STK32B, STMP1, SUN2, SUSD1, SYCP1, TCIRG1, TCL1A, TCN2, TENM2, TFAP4, TGFBR3, THBS1, TIMM8A, TLE5, TLR5, TMC6, TMEM138, TMEM250, TMEM272, TMEM45B, TMT1B, TNFAIP2, TNFAIP6, TNFRSF25, TPD52, TPPP3, TPST1, TRAPPC6A, TREML1, TSPAN13, TSPAN3, TST, TWIST1, TXN, TZMP1, UBAC2, UBE2S, UBE3D, UGT2B28, UQCRC1, UQCRQ, USP43, VANGL2, VMP1, VPS9D1, VSIG4, WDFY3, WDR46, WWC2, XAB2, XRCC2, ZAP70, ZFP14, ZMAT4, ZNF146, ZNF23, ZNF239, ZNF257, ZNF30, ZNF404, ZNF438, ZNF439, ZNF467, ZNF521, ZNF536, ZNF566, ZNF593, ZNF595, ZNF608, ZNF649, ZNF850

Column: pone.0283617.s009.xlsx-turqoise-Supplementary_Table6_432_genes_in_the_turquoise_module
Caption: **S6 Table**  432 genes in the turquoise module.(XLSX)  Click here for additional data file
Genes (373): ABCG2, ACKR1, ACTL6A, AGL, AHSP, AK1, AKR1C3, AKT1S1, ALAS2, AMFR, ANK1, ANKRD36B, ANKRD46, ANKRD55, ANKRD9, ANXA1, AP2A1, AP3B2, APCDD1, ASCC2, ATOSB, ATP8B4, AZU1, BABAM1, BAG1, BATF2, BBOF1, BCAT1, BCL2L1, BEX2, BLVRB, BNIP3L, BPGM, BSG, C16orf54, C2orf76, C4BPA, CA1, CA2, CAMK4, CAMP, CARM1, CBLL1, CCR7, CD160, CD24, CD3G, CD69, CD96, CDC7, CEACAM6, CEACAM8, CENPK, CETN3, CHI3L2, CHPT1, CHURC1, CLEC12A, CLEC1A, CLK1, CMC1, CMPK2, CMTR2, CNPPD1, COX16, CPA3, CR1L, CRIM1, CRISP3, CRTAM, CRY1, CSGALNACT1, CTNNAL1, CXCL10, CXCL8, DCAF12, DCPH1, DDX17, DDX3Y, DEFA4, DFFB, DHRS9, DMTN, DNAJA4, DNAJB14, DPCD, DPM2, DSC1, E2F2, EIF1AX, EIF1AY, EIF2AK1, EIF3C, ELANE, ENDOD1, ENPP7, EPB41, EPB42, EPS8, EPSTI1, ERAP2, ESPN, ETV7, F8, FAM117A, FAM169A, FANCL, FAXDC2, FBLN5, FECH, FHIT, FIS1, FKBP1B, FKBP8, FOLR3, FOXO3, FPGT, GAPT, GATA1, GBP1, GBP3, GBP5, GCAT, GFUS, GGTA1, GIMAP7, GLRX5, GMNN, GMPR, GPR146, GPR160, GPR183, GPR34, GPR82, GPRASP1, GRINA, GUCD1, GYPA, GYPB, HAGH, HAT1, HAUS1, HBD, HBE1, HBM, HBZ, HDGF, HEBP1, HEMGN, HEPACAM2, HIP1, HLA-DQA1, HLA-DQB1, HMBS, ICAM4, IFI27, IFI44, IFI44L, IFIT1, IGF2BP2, IGFBP2, IL18RAP, IL7, IL7R, ISCA1, ISG15, ITGAV, ITLN1, ITM2A, JAZF1, JCHAIN, KCNH2, KDM5D, KEL, KISS1R, KLC3, KLF1, KLRB1, KLRC3, KRT1, KRT72, KRT77, LAMP3, LAMTOR3, LCE1E, LCN2, LHPP, LIAT1, LILRA3, LIPT1, LRFN3, LRIF1, LRRN3, LTF, LYL1, MAF1, MAL, MAP3K7CL, MATR3, MBNL3, METTL18, MICAL2, MIMS2, MKRN1, MMP8, MORC3, MPP1, MS4A3, MSANTD2, MXI1, MYL4, NAT1, NAT2, NELL2, NFIX, NFXL1, NINJ2, NME4, NMT2, NOG, NPRL3, NR1D2, NRN1, NT5M, NUCB1, ODC1, OLIG1, OMA1, OR7A5, OSBP2, OTUD6B, P2RY14, PBX1, PCSK1N, PCTP, PDCD4, PDZK1IP1, PF4V1, PHF5A, PHOSPHO1, PHOSPHO2, PIBF1, PIK3R1, PINK1, PIP4K2A, PITHD1, PLA2G4A, PLEK2, PLVAP, PMAIP1, POLL, PPM1B, PPP2R5B, PRMT6, PRPH, PSMF1, PTPRM, RAB2B, RAB38, RAB39B, RAB3IL1, RAD23A, RAP1GAP, RASGRP1, RBM38, RBPMS2, RILP, RLF, RNASE3, RNASE4, RNF10, RNF11, RNF123, RNF182, ROGDI, RPGR, RPH3A, RPIA, RPS4Y1, RSAD2, RSL24D1, RUNDC3A, S100B, S1PR1, SACM1L, SACS, SAMSN1, SELENBP1, SENP6, SERPING1, SFRP2, SGMS1, SHARPIN, SHPRH, SIAH2, SIRT1, SLAIN1, SLC14A1, SLC19A2, SLC1A5, SLC25A39, SLC30A3, SLC38A5, SLC48A1, SLC4A1, SLC6A8, SLC6A9, SLC7A5, SLIRP, SMIM1, SMIM24, SMIM5, SNCA, SNRNP48, SOWAHC, SRRD, ST6GALNAC4, STRADB, STXBP3, SVBP, TAFA1, TCEAL8, TCN1, TENT5C, THEMIS, TMCC2, TMEM123, TMEM151A, TMEM158, TMEM176A, TMEM176B, TMEM263, TMEM267, TMEM63B, TMEM86B, TMOD1, TNFRSF17, TNS1, TOX2, TRAK2, TRAT1, TRIM58, TRIM59, TRMT11, TSNAX, TSPAN5, TSPAN7, TSPO2, TUBB2A, TVP23B, TXNDC16, UAP1, USP12, USP53, USP9Y, VCF1, VSTM1, VWCE, WDR45, XK, YBX2, YEATS4, YOD1, ZBTB41, ZFAND1, ZFP62, ZNF205, ZNF354A, ZNF587B, ZNF595, ZNF653, ZNF700, ZNF83

Column: pone.0283617.s004.xlsx-supplementary_Table1-Supplementary_Table_1_Differently_expressed_genes_in_GSE79768
Caption: **S1 Table**  160 upregulated and 93 downregulated mRNAs in GSE79768.(XLSX)  Click here for additional data file
Genes (234): ABHD10, ABRA, ACKR4, ACTA1, ADAM10, ALDH1A1, ALKAL2, ALYREF, ANXA3, ANXA9, AREG, ARNT2, ARRDC3, ASB11, ASPHD1, ASTN1, ATF1, ATP8B4, B3GALNT1, B3GALT2, BCHE, BCKDHB, BDKRB1, BEX2, BICDL1, BMPR1B, BNC1, C16orf54, C19orf33, C3, CA9, CALCRL, CAPN6, CAPN7, CARNS1, CASP1, CBLN2, CCDC121, CD1D, CD200, CD46, CDH3, CENPQ, CEP83, CFB, CGN, CHGB, CLDN1, CLDN15, CLEC4A, CLIC2, CMA1, CMTM2, COG3, COL15A1, COL21A1, CPA4, CRHBP, CRISPLD1, CST6, CTDSPL2, CTSS, CXCR2, DCAF17, DCK, DEPDC7, DHCR24, DHRS9, DNAAF2, DNAJB4, DPY19L2, DRAM2, DSC3, EBF3, EEIG2, EFNB3, EIF4E3, EPCIP, EPHA3, EPHB6, EVI2B, FAM110C, FAM216B, FAR1, FGF12, FGF7, FKBP7, FLI1, FLRT3, FPR3, GABPA, GAPT, GASK1B, GFM2, GIMAP2, GNPDA2, GPM6A, GPR160, GPR34, GPRC5A, GUCY1B1, HAS1, HLA-DRA, HPGDS, HTRA1, ID1, IER3, IFIT2, IGDCC4, IL18, IL33, INPP5A, IRAG2, IRF2, ITGA3, JAM3, KCNB1, KCNE4, KCNS1, KLK11, KRT18, KRT19, KRT5, KRT7, LBH, LMOD3, LRIF1, LRP2, LRRC34, LRRC39, LRRK2, LRRN4, M6PR, MAL2, MBNL2, MEDAG, MFAP4, MFN1, MGARP, MIER3, MITD1, MNDA, MRPL44, MRPL50, MS4A2, MS4A7, MSLN, MYO5B, NELL2, NHERF1, NIPSNAP3B, NMU, NRAP, NSG1, P2RY13, PABPC5, PCDHB15, PDCD1LG2, PDE8B, PDGFD, PDPN, PDZK1IP1, PHGDH, PIBF1, PKIB, PKP2, PLAC8, PLEK2, PLEKHF2, PLLP, PNMA8A, PPL, PPP1R13L, PROCR, PRPF39, PRR9, PRRX1, PTBP2, PTGR2, PTN, QPCT, RAB8B, RAD54B, RAPGEF4, RDX, REEP1, RERGL, RGS13, RGS18, RNASE4, RNF166, RNF180, RPAP3, RPL27A, RPRM, RPS11, RSPO1, RWDD3, S100A10, SBSPON, SCN7A, SENP7, SFR1, SLC28A3, SLC51A, SLC8A1, SLPI, SNAI2, SNX16, ST8SIA4, SYNPO2L, TAF12, TASP1, TCEAL2, TCIM, TFEC, TGFBR2, TLR4, TLR8, TMEM182, TMEM255A, TMX1, TNFRSF19, TOPORS, TRIM22, TUFT1, UBE2M, UPK1B, WNT2B, WT1, ZDBF2, ZNF22, ZNF385B, ZNF644
